Source: Rummagene, which extracts columns of genes from supplementary tables. Genes are given as human symbols even where the study used another organism, and not in the table's order.

Genes (5): ANTXR2, SIK2, PODNL1, KIF5A, RSL24D1
Column: v1.xml-Table_2-Gene_Symbol

Genes (15): RSL24D1, ABCC4, SIK2, LRP2, KIF5A, ANTXR2, TOP1, STAG2, NRG1, TTC3, MAD2L2, SPIRE1, PODNL1, PIM1, TOGARAM1
Column: v1.xml-Table_3-Gene_Symbol

Paper: PMC5045766
